Source: Rummagene, which extracts columns of genes from supplementary tables. Genes are given as human symbols even where the study used another organism, and not in the table's order.

Genes (5): NPPB, CNP, NPR2, NPR1, NPR3
Column: v1.xml-TABLE_II-Peptide_Protein

Paper: PMC2739409
